Paper: PMC11784840
Gene lists read by software from the paper's tables and supplementary files (Rummagene). Names were converted to human gene symbols, whatever the organism studied; row order is not kept.

Column: sciadv.adm6812_sm.pdf-9-Target
Genes (5): GAPDH PARP10 TIPARP ZC3HAV1 PARP12
